Paper: PMC12643495
Source: Rummagene, which extracts columns of genes from supplementary tables. Genes are given as human symbols even where the study used another organism, and not in the table's order.

Column: jciinsight-10-195104-s019.xlsx-Banerji_STIRpos-Figure_1A-D_and_H_Supplemental_Figure_2
Genes (2244): SLC17A7, NPAS1, LPAR2, FZD2, PLEKHA7, TFPI, AIM2, PNMA8A, TMEM71, ADGRB2, ARRDC5, TRABD2B, ITGA9, ZNF860, PRSS35, PCOLCE, TSHZ2, OTULINL, LIPH, TFF3, GALNT5, LPCAT2, NPC2, ZC3H12B, FHDC1, CACNB4, LYZ, HFE, ALDH3A1, SH2D4A, EGLN3, DAPK1, GPR27, CD180, SIRPA, GALNT16, CDYL2, ZCCHC18, RASSF2, AMPD3, SH3BP4, NOG, FRMD7, FGD2, SOX11, TBXAS1, BCHE, GNB5, GINS1, TPSB2, LAMC2, DACT1, PAMR1, MARCHF1, PCBP3, SLC30A3, CPA3, RERGL, CYP27B1, PIK3CG, PTPN20, TRIM9, CD14, SEPTIN6, FAIM2, TWIST1, KCTD14, EFCAB13, SIM1, ANKDD1A, CLDN11, ZSCAN4, TMT1B, MAP1A, MYLK4, GALNT12, SELENOM, TUB, CACNA1D, BEND6, FGFR2, COL25A1, SERPING1, KCNK15, PDE1A, PPM1M, CDH11, IGF2, NOTCH2NLC, CSF1R, CHST6, NGEF, CCDC150, VIM, JAM3, HOXD1, TUBB6, ABCB1, CCDC15, COL5A1, FANCA, MAP9, RBM47, ATL1, FBLN1, VMO1, SHROOM3, NRP2, IRX6, TRIM38, SLC41A2, ADAMTSL2, DCST2, THSD7A, SLC43A3, LHX6, P2RX7, TRO, RNFT2, TOX, PLVAP, ANGPTL7, MMRN1, BRD2, FERMT1, NOTCH2NLB, TMEM169, CLIC2, PINLYP, CCL22, ABTB3, CHRNG, CLGN, DAP, MCAM, MPEG1, AJUBA, PAK1IP1, S100B, FGF16, GRK3, CAPN6, SLITRK2, CDR2, C10orf67, LRRK1, ENPP3, NALF1, ARHGAP30, SCAMP5, HRH2, GRID1, AK8, FASN, DCX, SELP, CD53, MYO1G, MAP3K12, TNFSF13, RENBP, TMSB15A, L3MBTL4, CERKL, MDFI, C1QC, CMA1, UAP1L1, ZNF726, ZMYND15, CEBPA, INHBE, PAK3, PSTPIP1, S100A2, GALNT17, CYBA, IGFBP6, RAB42, PPP1R1B, PENK, SNX7, RGS4, ROBO2, ZFP36L2, AFAP1, PGRMC1, KCNN4, ADH1B, TPRG1, RHPN2, RTN1, SELPLG, CNN2, CDC14B, SCRN1, DLEC1, KIF18B, CXCL9, PLAAT4, FAAP24, MVP, TBC1D30, PEX5L, ARPC1B, TMSB4X, TACR1, OXER1, PLPP5, FBXO2, NYAP1, TRIM47, C8orf88, CAB39L, ABCA9, DNAH3, SAMD11, CDC25B, CTXN3, ARHGAP4, SYT15, MPZL1, HOXB5, MAP3K21, F3, TF, SLC1A2, RNF182, MEIS2, GGT7, SLC29A4, CA3, NRXN2, CRTAC1, FZD10, PYGL, ZNF572, MYH11, UGDH, F11, PRELP, ROR1, TRAF5, PLAUR, TKT, LRRC4B, ADGRG7, FLNA, CD163, AOC3, NT5E, LFNG, ARMC9, DACT3, TCF21, ANKRD1, RAC3, SLCO1C1, SLC37A2, PLXNB1, RAC2, TP53I3, HR, CRIP1, SFRP2, ABCA8, CCDC170, SLC3A1, TMEM35B, DYNLT4, INHA, FOS, PRG4, EDA2R, FSTL1, BST1, C8orf48, CCND2, HPSE, ENHO, DNAJC6, TTYH3, ABLIM1, ANTXR1, ADAMTS3, PRLR, CP, ZNF525, PCNX2, RGS7BP, ABCF2-H2BK1, GPRC5A, LAMA2, NF1, ZNF90, PPP1R3G, GADD45G, PRR29, SH3BGRL, PTGIR, C3orf80, MTUS2, CPB1, ITIH3, AOX1, LRMDA, RABGAP1L, IGSF10, VCAN, PNMA3, SYT1, P4HA3, RAB27B, BICDL1, DNAH5, ARHGEF28, WDR54, C5AR1, DSP, CTSC, COL3A1, GBX2, DKK3, LAYN, GADD45B, ABCC8, ACOT7, ENTPD1, CHRM3, CBX4, PBX4, CDH19, NKD1, ZNF837, GBP2, MFSD2A, ABCA6, MERTK, ANPEP, TMEM200A, ATP6V1C2, HAS2, CA12, MROH6, PDK3, MGST1, ABCC3, AP3S1, TSKS, RUNX2, RAB32, GALNT6, CLDN1, OLIG1, SVOP, NCF2, LOX, POU2AF2, TMT1A, RPGRIP1, CD101, ADAMTS2, KCTD17, FMO1, SMIM38, FCHSD1, SIGLEC1, TBX18, CD276, PDCD1LG2, GBP6, AZIN2, PAX8, CFP, DOK2, FAM184B, DKK2, SORCS2, SAPCD2, GIMAP2, KANK2, KCNAB1, CCDC88B, IRF6, BTC, BMP8A, MYH3, KMO, RAB31, PTHLH, SLC12A7, HK3, LINC02798, NFE2L3, KIAA1755, ZDHHC22, PLCB2, CYS1, PCDHGA12, TAFA5, CD28, BMPER, ADCYAP1, ANO9, SACK1F, MS4A7, OSMR, VEPH1, CATSPER4, NTMT2, ZNF488, PARP8, ISLR, GRIA1, NHS, CDH2, TTC39A, PTPRC, LINGO1, COLEC12, STMN3, ITGA2, NRXN1, ADORA1, TMED3, PLA2G5, ABCD2, TACSTD2, CMIP, TPSAB1, CYBRD1, PTPN7, CCDC197, RAB23, ZNF296, NXPH3, EIF4A3, GRAMD2B, ARAP2, ZNF624, LAT2, ANXA2, ARL11, P3H3, ACTN1, NHSL1, COL9A3, MCOLN2, NHSL2, PLD4, NSG1, GINS4, CCNI2, SCN5A, HCST, CCR1, ADAM33, IGFBP4, MT1M, GATA6, PDGFRL, KLHL34, OLFML2B, CERCAM, FCGR2A, GPR176, ZNF385C, CHL1, TNFSF4, JCHAIN, SIGLEC16, TAGAP, ARHGDIG, AMIGO2, C1QB, ICAM1, CDH1, CHEK1, RGS19, RAB44, MYMK, COL6A6, CCBE1, NCAPG, NFAM1, CSF2RB, SLC35F2, LGMN, PRPS2, C1orf105, HSPA12A, SH3BP1, TYMS, RAB43, EPB41L4B, NTRK2, MYBPC2, BNC1, PRSS36, ADRA2A, PLA2R1, DLEU7, HOGA1, NUMBL, EFS, ZNF300, NOTCH2NLA, DPEP2, TES, KLHL4, GDF7, EFEMP1, TRAF4, CENPF, IQGAP2, UNC13A, LPAR5, COL11A1, KLHDC8A, CDH12, FBXL13, GAL3ST4, CDC7, ACTG1, ARL4C, SERPINE1, OXTR, FADS1, NUP62CL, PGM2, L1CAM, ID4, SRSF12, SLC38A3, HROB, NIM1K, BBS12, TRIM29, SPATA2L, SLC9A9, FERMT3, PTAFR, SYK, PKD2L1, SPSB4, LAX1, PCED1B, SSC5D, PTGIS, SHTN1, CCN1, SCIMP, AKR1C1, HHEX, TNFSF15, CXCL16, PHF21B, TMEM106A, CLDN4, PHGDH, CXCL11, CDCP1, SPMIP4, HEPACAM, SLC47A2, TIAM1, GPC3, HCAR2, DNAAF11, ADORA2B, CDHR4, UBXN10, BIN2, CHEK2, TNFRSF19, IGF1, COL9A2, KYNU, FHAD1, ITGB7, P2RY6, RUNX1, BTN2A2, DOCK2, THBS2, CLEC11A, KCNMB1, KIF5A, NHLRC4, CCN3, ZNF665, EVPL, TLR4, DNAH14, CDH6, ZNF727, CCDC3, LACC1, ANXA1, MSS51, ERFE, DUOX2, S100A6, HDX, CD74, RRM2, C12orf75, DMRT2, CCN5, CLIC4, TRIM26, CXCL2, PANX2, COBLL1, COL8A2, PLEKHG6, CTSS, SORCS1, PNPLA3, CD2, NES, SLC5A9, IFITM10, COL6A3, ATP6V1B1, CYP4X1, SLC16A6, PABPC1L, SERPINH1, RANBP3L, TMEM176A, NGFR, TPPP3, CARMIL1, B3GNT7, NICOL1, PTGES, ABCA10, CASS4, FAM107B, ZNF521, PIP4K2A, GALNT7, SBSPON, TGFBR3, CHD3, ARHGAP45, FST, CD22, ACTG2, CERS4, SCUBE1, ADAMTSL1, MYO5B, HSD17B14, STAC2, SLC35F3, PCK1, PYCARD, ELN, ADIPOQ, MYOCD, C11orf96, TMEM121, FAM169A, SLC60A1, CASP8, TUBA1A, ITGB2, MARCKS, KCNJ5, C16orf89, CPXM2, CD4, ANLN, METTL24, ZNF486, CD163L1, SMOC2, HDC, CD27, LEPR, LEP, CYSLTR1, PHYHIP, BOC, NEGR1, LRP1, VPS52, SNAP25, DYNLT5, KIF20A, WWC1, ARHGAP36, FJX1, PI16, CRIM1, SLC16A3, EPHB3, COL8A1, P2RX4, ACP5, IQCJ-SCHIP1, CABLES1, RAB3IL1, MS4A4E, ITGB8, SCN9A, TYROBP, DUSP18, RELL2, SOX5, TMEM191C, FANCD2, POLN, XYLT1, GXYLT2, ALDOC, SPI1, CHRND, OR51E2, TP53I11, COL19A1, GRAMD1C, LEFTY1, BANK1, DUSP4, BTK, AKAP12, PLEK, THBS3, CAV1, FOXC2, FTL, BEX3, LRRC4C, TRIM46, ZSCAN5B, HLA-C, SLCO2B1, IGFBP3, FUOM, DPP4, FN1, PXDC1, DZIP1, STXBP2, NEFH, ETV2, KCNJ16, MEI1, PLD1, GPR37, B4GALNT4, GEM, B3GNT9, HPGDS, OASL, HSD11B1, OLFM4, ATP10D, UBR7, CCL24, C1S, DACT2, TTC39C, COL12A1, NTRK3, MUSK, NABP1, EDN1, SRGAP1, LRRN4CL, UST, CCL2, PTCHD4, PITPNM3, NPTXR, GABBR2, YPEL4, VWCE, COL14A1, KIAA1614, GDF10, PHEX, DZIP1L, CYP19A1, RAB11FIP4, NRSN2, PELI2, RGPD1, TRIM6, CATSPER1, GBP1, SLAMF1, RRBP1, VAT1, JAML, SOX4, GADD45A, BGN, KIF1A, SIM2, VAT1L, AHR, SBK2, IFITM1, AMPH, C5orf34, TMEM35A, ORAI2, IL4R, SLAMF7, TNFSF8, PDZD7, ROBO3, CFH, PHLDA1, KRT7, SCARA5, MAP1LC3C, LPIN2, P2RX1, C14orf132, MYO15A, OGN, NKD2, SMIM32, KIT, DPYSL5, PAPPA2, IL33, LURAP1, PRR7, ARSD, DDR2, CALD1, BEX2, RAB34, CFD, TMEM158, ARMH1, TMEM198, PLXNC1, ETV5, ZYX, MYL4, PLEKHH2, F10, DOK4, RNF212, ETV4, FOXS1, PRKAR2B, GYG2, EPS8L2, SMPD3, PRKCD, PPIB, CRYBB1, RBBP8, MMP17, NCKAP1L, ARSJ, GPR34, FRMD4B, HTR1F, VILL, SMIM10, NIPAL2, CBS, CHI3L2, GNB4, MPZL3, TMC8, JAZF1, DNM1, PALM, MS4A14, MMP2, CNTN1, HCLS1, EXOC3L4, TTPA, CA5B, CYSRT1, PLXNB2, GAS7, NXT2, PTTG1, ACKR1, ANKRD53, SPATA6, VNN1, FAM20A, THBS4, SOX10, TMC2, CNTNAP4, CILP, ELF4, MAP1B, SLC5A2, LY6E, NBPF8, MEOX2, MYD88, WDR76, SLC4A3, WAS, CCL13, GPM6B, TRAM1L1, PIK3AP1, XRCC4, POU2F2, CFAP96, ADORA3, ENPP2, RNASE4, P2RY14, CBLN4, VSIG10L, SYT17, NMNAT2, ASPN, ABI3BP, ATP10A, ZNF711, FAM124B, MPZL2, HTR2B, COL23A1, MPZ, WNT10B, FOXC1, PHLDB2, HOOK1, HEPH, SNTB2, TSPAN1, PRR32, ZFP36L1, GFRA2, GCNT1, LTBP4, ZNF850, CLDN15, SIGLEC14, RNASE1, STX11, NTM, GFPT2, PPL, IL33R, SLC25A43, SLC28A3, XG, SLC5A3, IKZF3, CGNL1, CXCR4, SCUBE3, CSF1, OSR1, SLC16A2, ADM, SPINK2, SEC24D, CD5, TRIQK, MSC, OLFM2, MYL9, IRX2, IKBKE, MS4A6A, IL10RA, CD209, COL21A1, FAS, SRPX2, SPAG1, GLIPR1, F5, MAL2, UBE2L6, CADPS, CYB5R2, ZNF496, TNMD, PRKCB, ADGRG6, NWD1, SLC7A1, CSPG5, PSD4, THRSP, RAB40AL, FAM156B, LOC102723996, SLC1A5, TMEM132E, ULK4, EPB41L3, FOSL1, SMIM5, SIGLEC9, SDC2, ELOVL7, FGL2, RAI14, PKD2, USP44, TRPC6, SOD3, EXPH5, CA14, CD1C, OSTN, NHLH2, SNX10, DHRS4, CCN2, GALNTL6, CCDC87, RHEX, SDR42E1, PAPSS2, SERP2, CD9, PDIA2, ARRB2, PXDNL, CD8B, IQCN, APOD, CLCA2, PTGER4, KCNIP2, PDGFD, ETNK2, C1R, IL2RA, PABPC5, GNA14, TOP2A, MYRF, GSC, GPR85, WIPF1, CLEC2B, SFRP4, KLC3, DCAF12L2, ID2, CAPN9, FCER1G, FEZ1, GPR174, TMEM119, CR1, GRIA3, GSTM5, F2R, PTK7, RBM46, SFRP5, PODN, PPARG, ELOVL6, NDUFA3, LTK, SPEF2, BCR, MAPK8IP1, IL17B, PLCXD3, PLPPR4, KRT8, KCND2, CRABP2, SUSD5, KCTD12, CAMK1D, CTHRC1, C3AR1, SUMF1, HOXD9, HCK, ARC, DRD1, MYCL, RCN3, SVEP1, DOCK11, GPR158, SPC24, ICOSLG, RPL22L1, TNC, MRGPRF, CPNE5, TNNT3, TWSG1, PLAT, CIDEC, VWC2, CDO1, WSCD2, FLNB, ANGPTL5, RASSF9, CIBAR2, SASH3, SLC25A48, TMEM200B, ACTL10, NCAM1, SLPI, PROSER2, SRGAP2C, SUCNR1, KNL1, LY86, IKZF1, MNDA, CCDC73, PARVG, SFXN3, OLFML1, TRH, SCD5, KLHL2, EPHA3, ENO2, NCKAP5, CEP126, SPATA17, NSUN7, SPATA9, GNG2, KLB, GAPT, PTPRH, EVC2, NFKBID, ARHGAP9, ANXA5, BMX, ELOVL4, MINAR1, CABP4, SYNE3, AQP7B, ACER3, LPAR4, BIRC5, COLEC11, COL5A2, MUC1, BUB1B, SPHK1, EEIG2, XPNPEP2, SLC2A1, RAB3C, MMD, STAP2, CCR5, PEG3, TASL, SAMD12, MATN2, PRR5, CALHM2, ZNF675, SNCA, SGCE, BHLHE22, ALPK1, HCRTR2, SEC14L2, PLSCR4, NUDT11, CASP1, ITGB4, CTTNBP2, C1QA, LYPD6, CNTN4, CSF3, EFHD2, REPS2, SPA17, C7, GNA15, SLC22A17, IGFBP7, MANBAL, PKD1L2, SPRED3, PLEKHA6, LRRC4, LOXL4, ANGPTL8, NEXMIF, GLI2, SOWAHD, DUSP9, RAB8B, IRF4, CYP2S1, MMP9, CIDEA, MEDAG, PLIN1, KLHL6, FAT2, MEIS3, SH2D1A, LAPTM5, PARVA, CYTIP, RNF24, MFHAS1, TRPM2, CBLN3, HRK, DUOX1, SLFN12, MYLK, LOXL2, FGF7, TMEM98, CD200, ADTRP, RGS2, PLXNB3, CORO2A, S100A10, HACD4, PRSS12, DENND2D, IL21R, ITGAX, TOX2, ARSI, MT1F, TMEM37, DCN, TMEM45A, PCDHGA5, PLEKHA5, PATL2, IFIT5, MOXD1, ALOX5AP, FOXI2, CAPG, P2RX3, MMP19, LTBP2, CD86, MRC2, CSPG4, OLFML3, ATP13A4, F2RL3, KLF5, DDAH2, FGF2, NCOR2, FAR2, LY96, LRRC10B, BMP4, OPN5, ERRFI1, MFAP5, CTXN1, SCML4, DSTN, CLIP3, CD302, TRPV6, SPATA18, TSNAXIP1, RUFY4, BATF3, TNFAIP8, FCRL2, CACNA1E, MS4A4A, MAN1A1, GGTA1, RPS6KA6, MGAT5B, DNAJC5B, WHRN, SUSD2, TLCD5, FGD1, KLRB1, CDKL1, MYH2, NMUR1, DEPP1, GMIP, SLCO2A1, SDK1, C3orf70, JUNB, SEMA3A, DENND6B, HPGD, CD6, TIMP2, PTPRZ1, MATN3, BASP1, IMPG2, CEP152, ITGAM, TMEM26, CLU, ULBP3, PRICKLE2, SLC9B2, THEMIS2, STAC, SIRPB2, DHRS9, TCEAL9, EMILIN1, CRYBG1, C5AR2, ITGA4, MMP16, SPAG17, APOE, TDRD1, TESPA1, NNMT, MROH9, LAMA4, LRTM1, CDC20, ITGA3, ST14, CD52, PLEKHA4, CTSK, DMKN, FNDC1, RPP25, ETV1, CPM, MKI67, GPM6A, RGS10, SFRP1, CDT1, ENPP6, HAUS7, SLC16A4, WDFY4, CCDC8, POU2AF1, PTGS2, FCRLB, TLR1, PTPN13, EN2, TLR2, WNK3, SECTM1, MYO1D, CASP4, KCNIP1, RXRB, NUDT18, MYH8, F13A1, TNFRSF11B, CKLF, SOCS3, NRCAM, TRIM14, GAL3ST1, NOX4, PCDHGC3, ZFP69, PTX3, IFI16, PROS1, DEF6, AVPI1, SYTL2, BCL11A, MXRA5, FBP1, KLHL14, ICAM5, CNPY4, COL16A1, NAB2, BTG3, DSC2, POU4F1, RUBCNL, KCNK2, HTRA1, EVC, SEZ6L, AK4, CADM3, FNDC4, DYNC2H1, CORO1A, CKS2, CENPE, STEAP1, TLR7, SNCAIP, LRP8, HS3ST1, EPHA7, ABCG8, VASH2, LMX1B, CEACAM16, LHCGR, NEFM, NANOS1, CD3D, CD200R1, RERG, FBXO41, FAP, TMEM54, RELN, ATP8B2, TLR8, RIIAD1, FIBIN, CES1, GLYAT, SULT1A2, MILR1, GPC6, TAGLN2, NOL8, LPCAT1, GAS1, SUSD1, SLC66A3, SIGLEC10, GGT5, PERP, PRKCZ, BMAL2, GLDN, SCD, KCNAB2, SDC1, BICD1, AEBP1, KCNQ3, CSRP1, LAD1, BNIP3L, ANTXR2, APOL4, LGALS12, ADAM12, GLI1, MAMDC2, ADA2, KCNJ6, GRIN2D, TMEM132C, PLPP4, PDE5A, AZGP1, HLA-DMB, NEIL3, GPX3, MAN2B2, CACNA1A, CES3, TLE6, CXCL14, PTPRO, GPR156, CDON, NRIP2, FER1L6, MEX3A, TYRO3, SORBS2, FAM181B, FMO4, FCHO1, MICALL2, WFDC1, TMEM63C, CHRNA1, LHFPL2, TIPE2, ANGPT2, KCNA6, GRAMD2A, GPX8, TIGD4, CD44, DBN1, CYP26B1, TMEM132B, SULF1, HUNK, KIRREL1, CORO1C, CD83, AKNAD1, MRAP2, EMX2, ADAMTS16, PDE3B, HOXD10, EFHC2, IGSF22, CDH24, IL17RE, TAFA2, AKAP5, CHRM4, TRPV3, MYMX, METTL27, CA4, KCNH2, CARD16, SLC29A3, CCR2, TMEM176B, PLEKHO2, RHOH, DOCK10, CDKN2A, KCNK6, IRF5, SLITRK6, ATP2A1, MYEOV, CLEC12A, FOLR2, MMP27, CYP7B1, LBP, NCF4, HTR4, C22orf31, INSYN1, SLC17A9, RIMS3, C5, TLDC2, CBR3, PTPN6, EBF1, COL1A2, CLEC10A, C1orf167, AP3B2, NLGN1, AOAH, ZNF541, ACTC1, DPT, LOC400499, CLVS1, TMEM107, PLK4, LCP1, TAGLN, TENT5A, ITGBL1, P2RY13, MSR1, CARD6, B4GALNT3, CNN1, PTPRE, CLCF1, ABCA4, SEMA3D, PEG10, SPIN4, SPON1, GLIPR2, ZNF888, IRF8, CYTH4, EMP1, CCDC80, RGL1, VWA2, SLC22A15, RFX2, PTGFRN, ACKR2, MRC1, IGSF1, H3C6, PGBDF, TFEC, ADH1C, RIPK2, PLTP, SLC44A3, GLB1L, ST8SIA1, HGF, PRRT2, LMO3, PNMA6A, RGS6, CCL21, GPBAR1, MOK, GJD4, PPP2R2C, ADAMTS6, WDR17, ARL4A, HAAO, ADAP2, FSCN2, SLC4A8, C1QTNF7, HPSE2, ZNF396, IL7, AOC2, MCUB, BCAS1, CELSR1, APOBEC3C, VENTX, CNN3, MYO7A, NR2F1, GPR137B, PTPRJ, HMOX1, SPINT1, SLC18A2, PDIA5, CDKN1A, TRIM36, GPR132, CHST11, TNNT2, TPM4, VWA5A, MYH10, EME1, CDKN2B, SHROOM2, GCSAML, FAM240A, MED12L, TENM1, APCDD1L, LPCAT4, ARL13B, ALDH3B1, CFI, EFNA5, GOLM1, SACK1G, EPPK1, PLA1A, IL12A, PLA2G2A, CAPN5, TCEAL7, MTHFD1L, APBB1IP, SEPTIN1, ACTA2, THBS1, MR1, NPR3, NDRG1, STK26, CCL28, ADGRA2, ITGB3, ADRB1, RAP2B, PDLIM4, DDAH1, LIF, TGFBR3L, COL1A1, DIRAS3, BMF, IL17RD, TNFRSF11A, TLR6, ZWINT, LOXL1, TLR10, TGFBR2, ETV7, PDGFRA, CPE, SLC2A13, APOBEC3G, PCDHGA11, PCDH18, CHN1, EMB, MEST, OTOF, SERPINE2, FHL5, FMOD, TNFSF13B, CCND1, TUBA1C, FBLN2, IL4I1, RTN3, DOK6, FBLN5, PCDHGB4, CYBB, S100A11, FBXO36, CLEC4A, NRROS, NBL1, ADAM28, COMP, RAET1E, CMKLR1, CDH22, MYOF, HELLS, GFRA3, SLC24A1, MELTF, FPR3, NID1, RGS16, DNAAF19, NR1H3, ECM1, MYADM, LAMA1, PLP1, GPR65, COL6A1, GPNMB, SCARA3, SLITRK4, CD72, KIF21B, HAVCR2, CHD9NB, SGK2, PTGER3, MYL5, FYB1, SNX32, LCP2, TLCD1, PLEKHA2, ESPNL, NLGN3, CEP15, FKBP10, ASGR1, THSD7B, TIPE3, TSLIG3C, TSPAN11, IFFO2, TTC7A, KIAA1549L, PRUNE2, PPP2R2B, ASS1, PNMA1, STK17B, THY1, SOHLH2, KRT18, FOSB, GASK1A, FREM1, CD38, CBLN1, LRRC17, CD48, UCHL1, CATSPERT, CD248, STEAP2, DYNC1I1, NCF1, UTS2R, ACKR4, CCNA1, DMRT3, PCARE, TMSB15C, CMTM7, CHRDL1, MDK, ADGRV1, SHOX2, FRK, FGF14, PGLYRP1, STK32A, SUSD4, PCDH7, C6, ECRG4, GJC2, XKR4, HPD, ZNF117, MS4A2, TENT5B, PDZRN4, ADGRB1, PRTFDC1, FCER2, PLA2G4A, ESM1, ERBB3, SLA, GALNT8, PSD2, EPHB2, NAP1L3, SH3PXD2B, ABRACL, BCAT1, GPR153, AFF3, CRISPLD1, A4GALT, BEX4, JHY, ZDHHC15, CSDC2, RARRES1, ALCAM, FOXM1, ZNF483, RGS13, PRELID3A, FAM180A, HTR2A, ASPHD2, SRPX, PIEZO2, MYOC, SGSM1, LURAP1L, PTGFR, IER5L, SNAI1, LVRN, GRIN2A, COL6A2, CD109, ADAMTS14, GDNF, ARHGAP20, CTSG, VIT, BLNK, RGS11, IRX3, ADAP1, APOBEC3F, GDA, OAF, PTGS1, MICAL2, CFAP119, RECK, PLAC9, PAPLN, SESN3, S100A4, SLC6A4, CD37, KRT5, COL22A1, SLC39A10, IFI6, TMEM100, BDKRB2, RARRES2, RGR, FCGR2B, CMTM3, ITGA11, TOP6BL, ZC3H12D, C6orf132, NRG1, POSTN, VAV1, TEDC2, OTOA, VGLL3, OXCT1, GRB7, CGB8, EYA2, DISC1, KRT80, TNFSF9, MYEF2, TOGARAM2, F7, NPY1R, PGR, TIMP1, DIO3, SPON2, HCAR1, IYD, PLAAT5, NCAPH, ZBTB7C, LGALS2, CUX2, SLC2A10, RND2, SNCG, GPR183, STX1B, AK5, ELAVL2, EBF2, ACVR1C, LAG3, ARPC5, GBP5, MMP24, RAB7B, RNASE6, KLKB1, SERPINB8, TRAM2, HAPLN3, PPFIA2, SMAD9, PTPRF, HLA-B, NNAT, RIMBP2, LY75, PIK3R5, LGI2, CNTN3, FBXL2, CSRNP3, PTPN22, BMP8B, KIF7, EID3, SIGLEC11, TMEM67, BRINP1, EMILIN2, GLT8D2, HAND2, XCR1, SLIT3, DHH, CLEC7A, EMID1, PCSK5, OPRD1, LRRC15, HDGFL3, SLC24A2, ASIC1, SLAMF8, ALDH1A3, ARHGAP22, ABCG2, DTX1, LRRN3, ZNF221, TMEM150B, TMSB10, FCGR2C, KCNH3, DDI2, COTL1, RHPN1, SLC19A3, ARL4D, LUM, ALDH1L2, SERPINI2, SAMD5, FAM184A, TSKU, FSTL3, GPR68, OAS1, NEURL3, AHNAK2, CYFIP2, LYN, FOXF2, PKHD1L1, PCOLCE2, GABRB2, EDARADD, CLUL1, SIGLEC8, GALNT10, MXRA8, SAMSN1, PNMA2, UNC5C, NOD2, FAM135B, PLEKHG4, GABRE, SAT1, LMNB1, S1PR2, CYP4Z1, PFKP, CD84, HHIP, GRIK3, RYR2, PSD3, SLC43A2, MYCN, MMP23B, WASF1, EDIL3, COCH, CPXM1, SCIN, CPQ, PID1, ACAN, ATP8B4, TSPAN2, MGP, C17orf107, CLSTN2, FLT3, CLMP, NAP1L2, EMP3, LOXL3, FAM110A, PHOSPHO1, IRX1, DTL, LDOC1, SAMHD1, P3H2, CD96, CLEC3B, LPAR1, GSN, ADRA1A, LDAH, TMEM14A, MCOLN3, TGFB3, HRH1, ADGRG2, TRIM59, PRRX2, FYB2, TIGIT, ATL3, MFAP4, TFAP2C, CYP1B1, SLC8A1, CXCL10, VCAM1, VSIG4, EEF1A1, PTPRD, ACTN4, S100A3, RAB20, NLRC4, JPH4, DNASE1L3, ZNF503, MARCO, STAT6, TNFRSF8, SLC6A7, SIGLEC6, PTN, RHOXF1, TLL1, DAB2, RASGRP1, NIPSNAP1, TRARG1, GREM2, DRP2, CCDC148, FBLN7, FGF10, FOXP3, TAF7L, TRPV4, NHSL3, CD24, MLLT11, NCS1, RBP4, MCTP1, KANK4, NOTCH2, CFAP300, LRRCC1, CYSLTR2, CCNG2, C1RL, FAT1, ROR2, TNFAIP6, LGALS3BP, EGR1, WNT2, CDC50B, ANG, H2BC12, ADAMTS5, UNC93B1, C3, TFAP2E, TMIGD3, KLHL35, IL1R1, MMP14, DGAT2, KIF23, MBNL3, FABP4, NRXN3, ISM1, NPNT, PLCE1, RAB36, SPINT2, TNXB, IL16, GPSM2, HNMT, DCLK1, EGR2, PGCKA1, KDELR3, GLI3, TBC1D16, RIN1, MID1, CD33, ENC1, EFCAB7, PRPH, LYVE1, FBN1, SLC6A12, SPOCD1, DOCK8, FGF18, ST8SIA6, SHANK1, SKAP1, LRRC1, C17orf58, FRMD1, VSTM2L, MYZAP, SDSL, RAB27A, MARVELD1, IPCEF1, DUSP15, MUC17, B3GALT2, ATF6B, CCNB1IP1, CCDC74A, TGFBI, ADGRL3, ZNF556, TVP23A, TPX2, PHYHIPL, STAB1, PCDHGB2, DOK1, NRIP3, CSMD3, PDE8B, C1QTNF2, KIF14, ZBED6, CCDC81, MBOAT2, SCRG1, CHPF, ADIRF, ADD3, FBLIM1, WTIP, AXL, INF2, USP9Y, PROCR, M1AP, GPR173, NOVA1

Column: jciinsight-10-195104-s019.xlsx-Banerji_STIRneg-Figure_1A-D_and_H_Supplemental_Figure_2
Genes (558): RARRES2, STC1, PAPPA2, BHLHE22, TMEM176B, KIT, KYNU, CD14, PTGIR, TMEM119, ACTG2, HPGDS, MFAP4, PROCR, RAB3C, KLRG2, SOX11, GPR183, KCNA6, CCDC8, CD209, SPRY3, PTGS2, IL33, SLIT3, FAAP24, ITIH3, GALNTL6, AHNAK2, CYP3A5, AGPAT1, SOX10, FBP1, TAFA2, ESM1, IRX3, MEIS2, EPB41L3, THBS2, TRPV6, KLB, DHH, CTSG, ICAM5, STAC2, PRR5, FOLR2, DTX1, MS4A14, CCDC3, FBXL13, ADGRB2, B3GNT7, EME1, TMSB15A, HDC, TPSB2, MEDAG, PCDHGB2, CYP1B1, CCL21, F2RL2, GPATCH4, C1S, PCNX2, GABBR2, SFRP4, BMP8A, DPT, PHGDH, FGFR2, CCDC80, NHS, NICOL1, C16orf82, LPAR1, CATSPER4, PRSS12, BDKRB2, CSDC2, PLA2G2A, RERGL, OLFM4, CLEC10A, CYP26B1, SCD, ADCYAP1, TPSAB1, TSNAXIP1, GALNT17, P2RX7, IQGAP2, DEPP1, PCARE, BTK, RNF212, AARD, CDC25C, SEMA3A, RGS4, HAS2, LMO3, ADH1B, CRTAC1, HHIP, TMEM158, NPAS1, KCNJ5, IL1RN, PDGFD, CD4, CXCL14, HRH1, SIGLEC8, XCR1, TRARG1, NSUN7, POSTN, TBXAS1, ENC1, EPHB3, PPP1R1B, CMA1, CP, NTM, CHAD, NEGR1, ETV7, C6, MAL2, PSD2, PCDHGA12, LOC102723996, SELP, IL21R, VPS52, CPA3, PERP, MS4A6A, PRLR, KBTBD8, B4GALNT3, ERBB3, SBSPON, SIGLEC16, TLL1, NCS1, P2RX3, OTULINL, NSG1, HGF, MGST1, CPXM2, CCR1, XPNPEP2, COL16A1, GYG2, TIMP1, LIF, PRKCZ, KCNH2, ST14, NMNAT2, VIT, PCDHGB4, PTGES, EID3, SH2D4A, LINGO1, TRIM36, CWC25, MYO5B, SLC37A2, PLCXD3, PDZD7, TFEC, C1QB, SYK, SACK1G, FCGR2B, THBS1, XYLT1, CCN3, CCDC170, EFNA5, PDE8B, SULF1, ATP8B4, SLC25A24, ADRB1, CD33, MINAR1, SLC18A2, CIDEC, SIGLEC11, MYCN, TNFSF9, BGN, WNT10B, MYOCD, C12orf75, PLTP, GPM6A, ELOVL7, ANG, ZBED6, ABI3BP, BRD2, SLC29A4, SLC22A2, PNMA8A, COMP, MFAP5, COL21A1, FPR3, TWIST1, DACT1, CYP7A1, CD248, GSTM5, CLDN11, RASSF10, ADAMTS3, FZD10, DNM1, ACP5, TMEM132C, MT1F, PENK, OPN5, GRIN2D, SNX7, C3, VSIG4, DNAH3, IL4I1, PI16, CNTN3, CARMIL1, FBLN1, ADGRL3, CBLN4, DGKK, CD180, FAM180A, HEPACAM, GDF10, NMRAL1, BCAT1, TSKS, CFAP96, ADGRG2, CHL1, TFF3, L1CAM, UNC5C, CTSK, CXCL11, NPNT, IL7, ID4, GAL3ST1, ZNF496, MTUS2, C16orf89, CD163L1, RFX2, CDKN1A, ENTREP2, NNMT, ZNF396, CYBRD1, MMP9, PLXNB3, TYMS, MPZL2, GPR27, PRG4, SCARA5, IL18, COL14A1, POU4F1, MGP, RELN, CCL13, MSR1, LTBP2, LYVE1, IGSF1, PXDNL, CMTM7, SRPX, MMRN1, TNXB, PTX3, NGFR, FCER1G, LVRN, MUC5B, SLC6A7, NNAT, MYH11, TPBGL, COL19A1, GPC6, FBN1, HTR2B, CYP4Z1, EMILIN2, PCOLCE2, S100B, CLU, NLGN1, TNFSF13B, RUNX1, PPP2R2C, OTOA, PTGIS, PTPRO, PCDH18, SPHK1, L3MBTL4, SCN5A, FAM110A, FBLN5, KLF5, CGB5, CGB8, NTRK2, CDKN2A, DCLK1, MDFI, GOLGA7B, TMEM132E, PTGFR, EVPL, ARHGAP20, ITGA9, MRC1, TSPAN11, THRSP, MYMX, RHEX, ADGRG6, CLEC12A, SEC14L2, PAK3, TPX2, WSCD2, CD163, KLKB1, ADAMTS13, TRIM26, MS4A7, VCAM1, GPR85, RBM47, MUC17, F10, NKD1, HELLS, NOX4, PIEZO2, PITPNM3, CD86, CYBB, SNAP25, RIMS4, FSTL1, KCND2, SUCNR1, C1QTNF7, AVP, ADRA2A, ACKR1, DCN, NT5E, PLAAT5, CES1, EDIL3, EFHC2, TNC, DACT3, LGI2, RPP25, LOXL4, LEPR, FHAD1, EGR1, CDO1, VENTX, AK8, ITGB8, AZGP1, RBP4, TMEM176A, EPS8L2, BMP8B, C1QC, BLNK, CILP, TPPP3, PGR, ALCAM, LRP8, TRPC6, ISLR, TIAM1, TMEM54, CFAP61, GDA, F13A1, ADIPOQ, KCNAB1, COL8A2, APBB1IP, LRRC4B, DUSP9, CLMP, CCL2, HPR, UST, CDHR4, CASP4, SORCS1, NBPF8, MILR1, PRR3, EFEMP1, IRF8, CSF2RB, GPX8, NOVA1, PAMR1, SOD3, LOX, PRRX2, JCHAIN, FST, PLA2G4A, PLAC9, VEPH1, CCN5, ELAVL2, CATSPERT, RBM46, ACKR2, MS4A4A, SLPI, SFRP1, CFD, USP9Y, EMB, PCDHGA11, MARCO, ADAMTS2, CCL24, GRID1, TAFA5, RGS7BP, CFH, NCF4, TLR7, SLC38A1, NAP1L2, F11, ASIC1, TIPE3, SIGLEC1, CD200R1, F2RL3, ARHGAP36, SCARA3, IGFBP6, DRICH1, MS4A2, MYEF2, CNN1, CHRDL1, PKHD1L1, PLIN1, C1QA, LMNB1, SLC25A48, MPEG1, CCR5, ENPP3, GPR34, CSF1R, KCNK2, LRRC36, SYT15, TMT1B, TRAM1L1, CHMP4C, RGS13, CRISPLD1, CADM3, ADAMTS5, RHOXF1, CELSR1, BCHE, TMEM200A, IRF5, TPRG1, C7, FGF7, RYR2, GXYLT2, SDC2, NOTCH4, MCUB, SLC19A3, METTL21C, EPHA3, RAB40AL, ARHGDIG, CLDN1, MUC1, DSP, CDH11, GPR150, PLA2G5, CCNB1IP1, APOL4, MGAT5B, INSYN1, NCOR2, LCN10, FNDC1, VSIG1, TMEM35A, CD1C, DMRT3, PTPRF, DIO3, ELN, GPC3, PDE3B, PCK1, FCGR2C, C3AR1, NR2F1, TMEM63C, SIGLEC6, PTPRD, KRT32, SLC44A3, FERMT1, SCUBE3, TNFRSF11A, SOCS3, ARHGEF28, LGALS12, LUM, CCNA1, CXCL9, PRELP

Column: jciinsight-10-195104-s019.xlsx-Wang_STIRneg-Figure_1A_and_E-H_Supplemental_Figure_1A-C_and_2
Genes (919): LTA, SDS, TMC2, SP6, PIANP, PLA2G2D, RGS6, BTLA, ATP8B4, CTAG2, CCDC74B, MUC1, SNCG, LOC102723407, ACTG2, CPNE9, SNCB, PLAAT2, DUSP15, MGST1, CLEC10A, GXYLT2, GADD45A, CELSR1, PDE3B, SLITRK1, GPX2, TMEM132E, MEIG1, FNDC4, FOXF1, SIK1, PCDH10, IL12A, EPB41L3, KERA, LRRC73, MCOLN2, PAK5, KIF23, TLR7, GATA6, CD248, KLRC1, KIR2DL4, TRPM6, MYCL, MAFF, KCNMB1, VSTM2L, ALOX5, EXO1, CLU, SPINT2, CBARP, KHDC1L, TNF, ADIPOQ, PHLDA2, HTR1B, S100A10, S100A11, SELE, HCRTR1, PRG4, FBXO32, MRC1, NRCAM, ADAMTS2, RFPL4A, CDH11, ATP10A, PCBP3, SLC60A1, PNPLA3, CIDEC, TAGLN, NOX4, ACOT11, IL4I1, SNAP91, PLEKHO2, PTGER3, SCNN1A, TJP3, TRPV4, C11orf96, ERBB3, IGSF23, ST6GAL2, TRIM43B, FANK1, PCK1, ADAM11, SERPINB8, BANK1, CTSG, TOGARAM2, PTGS2, KYNU, TRAF4, ACVR1C, SLC6A11, GLYATL2, ALKAL2, BRINP3, CTLA4, LY9, PRR5, PLPPR1, LYVE1, OXCT2, CERS3, PLA2G2A, PRRX2, NR4A2, ADTRP, RAB39B, SELP, SIGLEC8, PLA2G4B, ZNF705D, THBS1, PTGDR2, SERPINF2, BRCA2, SLC17A9, C22orf42, PPFIA2, MBOAT4, EFEMP1, SAPCD2, VWC2L, SFRP2, BTG2, KY, FUT2, GCOM1, MGP, RPS4Y1, TMEM213, TNFRSF18, PLVAP, CD163L1, CCT8L2, USP17L4, ARL11, FJX1, EDN3, HKDC1, LILRB5, THSD4, SACK1F, SEPTIN12, TPSB2, ZNF676, PLA2R1, TRHR, BATF3, NFIL3, STX11, CDKN1A, XPNPEP2, SUSD4, SAMSN1, TSHR, HTR2B, KRT80, FAM111B, CHRM4, STC1, NCF4, ZNF695, PRELID3A, SCAND3, IRF8, GPR37, SAA2, SLC7A10, SACK1D, LILRB1, MYC, FER1L6, CCDC3, ELN, HK2, NTNG1, FGF18, ENO4, GPR153, SIX3, SCN7A, NEK10, TOX2, IQGAP3, TMEM244, RBP3, VASN, CCND2, ANXA1, LEP, CTAGE15, C7orf33, NTRK2, CCDC80, ASB14, SLC67A1, NFKBID, TIGD3, DPYSL5, C1R, C22orf31, CRABP2, SLC1A5, NAPSA, H2AC25, ARTN, NMB, FBXW12, MICALL2, DGKB, NPR3, NDC80, SLC25A30, TRIB3, RGS16, FBXL16, LIF, BDKRB2, NALF2, CES1, PCSK1, CDH24, CRYBB3, CCN1, TSKS, OLFM2, COL12A1, HEPACAM2, GABBR2, TSPAN1, DYTN, RAB20, HPGDS, MS4A7, TMEM139, LILRB4, IL33R, TMEM176B, ADCY8, SLC35F2, CACNA1G, TUBB6, CRYBG2, EDA2R, AREG, ANKRD30B, CYP2S1, POU2F3, S100A6, FKBP5, LAMC2, POU2AF2, SYT12, LGALS12, BLNK, LRRC10B, CYP26B1, P2RX7, TGFBI, NR1I2, CHRNA4, CXCL16, CKAP2L, ANXA8, CNTN3, CTTNBP2, ARPC1B, ALDH3A1, ASMT, MT1A, GABRE, B3GALT1, TNC, GPC6, DNAAF3, GAP43, NGFR, AEBP1, NPAS1, IL20RB, LAIR1, FOXC2, MYOF, TWIST2, PDZK1IP1, EPHB2, GRM1, MXRA5, GFPT2, MS4A6A, ATP2B3, PENK, ADM2, VCAM1, MYMX, CSRNP1, FCGR1A, TRIM29, CP, SNAP25, C4A, CD14, TMEM198, ZNF474, TRIM6, AQP3, CXCL9, CD180, CHI3L1, C2orf72, PAIP2B, PTGFR, BIRC5, IRX1, WNT9B, ARPC4-TTLL3, LACC1, AK8, ARHGAP20, CYSLTR1, FAM180B, CIART, TNMD, MARCO, HPN, CD4, ABCC3, MASP1, NWD1, CTAGE6, USP17L1, PPP2R2B, CELF5, GATA1, ADAM12, GPR34, PRL, ZSCAN4, SCG2, ARL4C, CADPS, SPI1, ERBB4, FOSB, DNM1, KCNJ5, ZNF724, SCNN1G, HDC, PLEKHS1, ANXA2, H1-5, ITPKA, ULBP2, LILRA6, ADAMTS1, GJB2, MCAM, GPR183, ANGPTL8, CTXN1, MRAP2, PLTP, RASL11B, ISL2, DUSP4, UPK1A, EMILIN2, DPP4, EPHB3, MYBL2, EGR2, COL19A1, RGS2, PAMR1, CX3CL1, C6orf132, EN2, C2, CLEC2L, MOV10L1, LRP2, RPP25, CCDC170, TIAM1, PTHLH, SYK, CYP19A1, BEX1, CEP15, MTCL3, LILRB2, CCL18, HAPLN3, ANLN, SALL3, NPNT, FOSL1, CEACAM16, CSF3, CNN1, RBP5, ALOX5AP, IL12RB1, GPR61, SACK1A, GABRR1, HEPACAM, EMB, SP7, EFHC2, CD209, ACKR1, COTL1, RGS8, IGSF1, GPBAR1, STAB1, SLC37A2, MMP23B, SPATA2L, ASGR2, FGFR2, P4HA3, POU3F3, NGF, ABCD2, LRRC43, RASD1, HOXA13, CIMIP2A, LINC02798, VCAN, C10orf62, CCDC38, FNDC1, PTGIR, ID4, E2F7, DMKN, TIMP1, CA12, LPAR5, DHH, SPMIP1, BICDL2, ADGRL3, RRM2, FGD2, CRHBP, MEX3A, HOXD9, GDF15, PANX2, SEC14L3, MMRN1, SCD, CNR2, DTX1, CSRP1, MAP7, HGF, KCNK5, USH2A, DBH, IL17B, TTC39C, RAB3C, DHRS9, CCL4, COL1A1, TEX29, DPT, SOX3, AADACL3, MPZL2, RUNX1, S100A4, PDIA2, HUNK, DMP1, SLC22A10, TRHDE, CPZ, SERPINE1, C8orf89, ZBTB16, CD44, RFX2, ST14, E2F2, MRGPRF, APOBEC3H, COL10A1, FBP1, SKAP1, IL4R, NBPF4, FCER1G, THBS2, DOK2, CDCP1, MMP19, PLAC9, LCN10, TRIM36, CDO1, GDF6, MS4A4A, ERFE, C1QA, M1AP, FAM110C, KIF4A, APBB1IP, TPSAB1, HOXB9, THY1, PHOSPHO1, CPNE5, SLC6A12, KNDC1, CCL4L2, C4B, FAM107B, VSIG4, KRT1, KCNA1, SRPX2, GNA15, ACP5, MEST, EPPK1, TWIST1, HSD17B6, SLC2A14, LEUTX, IL21R, ARHGAP36, FSTL3, MC1R, OPRL1, PGA5, GRIN2D, SAA1, CCL3L3, SRY, HYDIN, CD86, TMEM176A, STC2, SUCNR1, MS4A14, SRC, C5AR2, CD101, ZNF625, WNT10B, TUBA3D, PLAUR, HRNR, CFAP96, MSANTD1, ADM5, NCS1, SIGLEC6, RNF175, EPCAM, VTCN1, CLNK, CDH3, LCN6, KCTD16, PLA2G5, PTPRO, CCDC24, NBPF6, TCHH, GRAMD2A, TTC24, VIM, RAET1E, HP, IKBKE, UBE2C, SIRPB2, SRPX, PCOLCE, DNER, TTK, RMI2, CLIC1, CHST13, CAPN8, MSR1, CCDC78, LENG9, WFIKKN2, LRRC1, LGI2, PCED1B, PDCD1, CD28, GLYATL1, TFAP2C, KCNK3, SHTN1, RHPN1, GLIPR2, TCAF2, PGA4, CCN2, IL10RA, ADORA3, HTR7, CD200R1, LRTM1, EGR1, RBP4, C10orf105, SERP2, UBASH3B, S100A3, GALNT8, DCLK1, CILP2, MCF2, SOD3, A1BG, TRIM14, TACSTD2, C1QB, RAET1L, SLITRK4, GOLT1A, KRT222, TPPP3, PTPRH, MEF2B, EMP1, PCLO, TSKU, SHOX2, HAS1, CR2, HRH1, CMTM7, CXCL10, BOK, IL1RAPL2, CHAC1, ANKRD62, GALNT6, TMEM63C, VSNL1, DNAH7, MFAP2, LGALS14, TMEM107, DSEL, GRB7, SNCA, CAPN11, MS4A2, PRKCD, SIM1, KIF5A, SDR42E1, RGS22, NTM, C3orf22, NLRP3, COL8A2, COL14A1, RHBDL3, ACOT7, MYL4, SERPINA5, CCDC74A, C1QL3, CDKN2A, MORN3, NTRK1, PERP, FBXO39, NR0B1, JAK3, OR10Q1, COQ10A, KRT8, MUC4, CATSPERG, CEBPA, TIPE3, FGF17, SPP1, NPTXR, INAVA, SPINT1, TNFAIP6, FAM180A, MFAP3L, RAC3, EOMES, TAF7L, OR13J1, EMP3, LYPD5, B3GNT4, TFEC, FAM177B, PTPRF, DACT1, KCTD19, FPR3, NRG4, MFSD2A, MAP7D2, GAD1, MYH8, FST, P2RY12, CLCF1, CCL13, KCNJ16, CD70, MEIS2, LOXL2, CPA4, OR2A7, ANXA8L1, C1orf105, BHLHE22, C3AR1, CATSPER4, CNN2, IER5L, RELL2, JHY, KCNJ3, FCER2, KRT18, ADAMTS4, SCIN, PHLDA1, RIPPLY1, POSTN, CYP27C1, RARRES2, KLF5, PCDH20, CCDC40, SACK1H, F13A1, IL1RAPL1, HAVCR2, MED12L, NMBR, HPSE2, FOLR2, CHURC1-FNTB, AQP6, ACTN1, ACTA2, FOXI2, SOCS3, CENPM, SERPINH1, DEFB132, SPHK1, ZNF860, FBLL1, FCGBP, FOS, CCL2, LIPG, WFDC1, CCDC54, PLA2G4A, CCL8, G6PD, CCL26, CFD, PGA3, RNASE6, ITGB3, PLK3, ELAVL2, XG, AHNAK2, CPNE6, KLHDC7B, UTS2R, GCKR, MYLK4, ITGAM, ARHGEF5, DEGS2, TMEM200A, BMAL2, MYH16, CACNG4, ANGPT4, SPON1, MYO5B, KLHL4, PLIN1, CFAP141, PPM1N, TAS2R31, ESPL1, BIRC3, KIF25, ROBO3, CAPG, INSYN2A, PCOLCE2, ARID5A, GLYAT, DNAH11, CD163, FIGNL2, CABCOCO1, ARHGDIG, WSCD2, IGFBP6, ODAD3, SRARP, RGS19, GJB4, LTK, TG, CMIP, KRT7, DCD, CREG2, MMP24, IRX4, NUTM2G, ASIP, ZNF469, CDC25C, GABRD, TSPAN11, GDF5, TDO2, GSDMC, ASCL4, CKMT1B, CSF1R, DTHD1, BEGAIN, PTPN22, FKBP1B, CYP21A2, KRTAP5-1, SLC26A9, TNFRSF12A, PRAMEF6, SLC7A1, C3orf80, CRIP1, C19orf81, CCND1, FRMPD4, EGR3, GYG2, EPS8L2, CENPA, DBX2, SLC47A2, TEX11, SIGLEC1, RFPL2, KIF15, GEM, LPAR4, BEND6, COMP, TYROBP, ERRFI1, HCK, APOBEC3B, C1QC, SACK1G, SOCS1, OTOF, RLN1, HSD17B14, ESPN, GPRC5A, IRF5, TASL, SLCO2A1, CYP27B1, TIMD4, CDHR4, ABHD12B, CCN5, C16orf54, CKS2, SNAI1, RHEX, ANKRD1, OTOGL, CMTM3, MEDAG, JUNB
